Paper: PMC4823057
Gene lists read by software from the paper's tables and supplementary files (Rummagene). Names were converted to human gene symbols, whatever the organism studied; row order is not kept.

Column: oncotarget-07-2585-s002.xlsx-Table_S3--ATP1B1--Associated_ge-Unnamed_1
Caption: ATP1B1low (False Discovery Rate, FDR < 0.05; absolute fold change, FC ≥ 1.5, See **Table S3**)
Genes (897): ABCA2 ABHD17B ACACA ACCS ACP3 ACSL1 ACSM3 ADA ADA2 ADAM28 ADAM8 ADAM9 ADAP1 ADAP2 ADCY2 ADCY9 ADGRA2 ADGRA3 ADGRE3 ADGRG1 ADGRG5 ADM AGFG1 AGPAT3 AGPAT5 AGTRAP AIF1L AIM2 AKAP13 AKAP7 AKR1C3 ALDH3A2 ALDH3B1 ALDH5A1 ALDH7A1 ALOX5 ALOX5AP ALS2 ANGPT1 ANKRD28 ANXA2 ANXA5 AOAH AP1S2 APOBEC3A APOBEC3B APOBR APOL4 AQP9 ARAP3 ARHGAP26 ARHGAP5 ARHGEF10L ARID1B ARMH1 ASAP1 ASGR2 ATG7 ATP1B1 ATP6V0A2 ATP6V0D1 ATP8B2 ATXN1 AUTS2 B3GALNT1 B4GALT6 BAALC BAG3 BAHCC1 BASP1 BCAT1 BCL11A BCL2A1 BCL6 BCL7A BCR BEX3 BIRC3 BIVM BLVRA BLVRB BMAL1 BPI BRSK1 BSPRY BST1 BTG1 C1QA C1QC C1QTNF4 C1orf162 C2 C3orf80 C5AR1 C9orf72 CABLES1 CACNA2D3 CACNA2D4 CALCRL CALML4 CAMK1 CAMK2D CAPG CAPN2 CARD16 CASP1 CASP3 CASP6 CAST CBFA2T3 CBX2 CCDC88B CCDC88C CCL20 CCL23 CCL28 CCL4 CCL5 CCNB1IP1 CCND2 CCR1 CCR2 CCR5 CD101 CD109 CD14 CD163 CD1D CD200 CD244 CD300C CD300LB CD300LF CD302 CD34 CD36 CD4 CD59 CD68 CD74 CD83 CD86 CD93 CD99 CDA CDC42EP3 CDCA7L CDK6 CDKN1A CDKN1C CEBPA CEBPB CEBPD CEL CEP41 CEP70 CES1 CFP CHST12 CHST15 CIDEB CIMAP1B CKAP4 CLEC4A CLEC4E CLEC5A CLEC7A CLIC2 CLIP2 CLTCL1 CMBL CNIH4 CNST COL24A1 CORO2A COTL1 CPA3 CPM CPPED1 CPQ CPVL CPXM1 CR1 CREB5 CRIM1 CRISPLD1 CRISPLD2 CSF1R CSF2RA CST3 CSTA CSTF3 CTSB CTSD CTSH CTSL CTSS CTSW CTSZ CX3CR1 CXCL1 CXCL10 CXCL16 CXCL8 CXCR2 CXXC5 CYBB CYP1B1 CYP27A1 CYRIA CYTH3 CYTL1 DACH1 DAPK1 DAPP1 DBN1 DDAH2 DENND11 DEPDC7 DEPTOR DESI1 DGAT2 DHRS11 DHRS9 DIPK1B DMXL2 DNM1 DNMT3B DOCK1 DOCK10 DOK2 DPPA4 DPY19L2 DPYD DPYSL2 DPYSL3 DSE DST DUSP1 DUSP2 ECHDC3 EFHC2 EGFL7 EHBP1L1 EHD3 EHD4 ELP2 EMID1 EMILIN2 EMP1 ENC1 ENPP2 ENTPD1 EPB41L3 EPC1 EPDR1 ERG ETV6 EVI2B EVI5 EXTL2 F5 FAIM FAM20C FANCF FBN2 FBP1 FBXO6 FCAR FCER1G FCGR2A FCGR2C FCGR3B FCGRT FCN1 FEZ1 FFAR2 FGD2 FGD4 FGL2 FGR FHL1 FLOT1 FNBP1L FOXC1 FPR1 FPR2 FRMD3 FSCN1 FTH1 FTO FUBP1 FXYD6 FYB1 G0S2 GAA GABBR1 GADD45B GAS7 GASK1B GATA2 GATAD2B GBP1 GCSAML GFI1B GGT1 GIMAP1 GIMAP4 GIMAP8 GLG1 GLIPR2 GLS GM2A GNA15 GNAI1 GNPDA1 GNS GOLGA8A GOLGA8B GPBAR1 GPHN GPR160 GPR174 GPR18 GPR183 GPR65 GPR84 GPSM1 GRB10 GRIK5 GRK5 GRN GSAP GUCY1A1 GUCY1B1 H2AJ HACD1 HAL HCAR3 HCK HEXB HGF HHEX HIPK2 HK3 HLA-C HLA-DMB HLA-DPA1 HLA-DQB1 HLA-DRA HLA-F HMOX1 HNMT HNRNPLL HPSE HSH2D HSPA6 HTATIP2 HVCN1 ICAM1 IER3 IER5 IFI30 IFIT2 IFNGR2 IFT122 IFT22 IGF2R IGFBP2 IGLL1 IGSF6 IL10RA IL13RA1 IL17RA IL1B IL1R2 IL1RAP IL1RN IL3RA IL4R IL6 IL6ST INKA1 IP6K2 IQGAP1 IQSEC1 IRF8 IRS2 ITGA6 ITGA9 ITGAL ITGAM ITGAX ITGB2 ITGB7 ITM2A ITM2C ITPR2 JAML JAZF1 JUN JUNB JUP KCNJ2 KCNK17 KCNQ1 KCNQ5 KCTD12 KDM5B KIAA0930 KIF9 KIT KLF11 KLF4 KLHL2 KLHL23 KPNA5 KRT18 KYNU LAPTM4B LDLR LDLRAD3 LFNG LGALS1 LGALS2 LGALS3 LILRA1 LILRA2 LILRA3 LILRA5 LILRA6 LILRB1 LILRB2 LILRB3 LILRB4 LOC389831 LONRF3 LPCAT1 LPIN1 LRBA LRG1 LRP1 LRP10 LRP11 LRP12 LRRC25 LRRK2 LST1 LTB4R LY86 LY96 LYST LYZ LZTFL1 MACC1 MAFB MAGED1 MAMDC2 MAN1C1 MAP1A MAP4K3 MAP7 MAPK7 MAPKBP1 MAPRE2 MARCKS MAST3 MAST4 MATR3 MBOAT7 MCEMP1 MCTP1 MCUB MDFI MEGF6 MEGF9 MEST MEX3B MFSD2A MGAM MGST1 MIB1 MICAL1 MICAL2 MLC1 MLLT11 MMP2 MMP25 MMP8 MMRN1 MN1 MNDA MPEG1 MPL MPP7 MS4A1 MS4A14 MS4A4A MS4A6A MS4A7 MSI2 MSR1 MSRB1 MSRB3 MT1E MT1F MT1G MT1H MT1HL1 MT1X MT2A MTHFD2L MTMR11 MTSS1 MTURN MVP MYCN MYO1F MYO5C MYOF MZB1 NACC2 NADK NAGA NAGK NAIP NAMPT NCEH1 NCF2 NEDD4 NEDD9 NEGR1 NETO2 NFAM1 NFATC2 NFKB2 NFKBIA NFKBIZ NHLRC2 NHSL3 NIBAN2 NID1 NINJ1 NLRC4 NLRP1 NLRP12 NLRP3 NME7 NOD2 NPC2 NPDC1 NPL NPR3 NPTX2 NR4A2 NRGN OAS1 OBSL1 OGFRL1 OSBPL3 OSCAR OSTM1 OTUD1 P2RX7 P2RY13 P2RY2 PADI2 PADI4 PAG1 PAIP1 PAK1 PAPSS2 PDE4A PDE4B PDGFC PDXK PEA15 PECAM1 PELI1 PFKFB3 PFKFB4 PHLDA2 PHOSPHO2 PIEZO2 PIK3C2B PIK3R5 PILRA PKD2 PKIG PLA2G7 PLAAT3 PLAGL1 PLAU PLAUR PLBD1 PLD3 PLEC PLEKHA5 PLK2 PLPPR2 PLS1 PLXNC1 PMM1 POGLUT2 POLE4 POU2F2 PPIF PPM1H PPM1M PPP1R15A PRAG1 PRDM1 PRKAR2B PRKCA PRR5L PSAP PSMB2 PSTPIP1 PTAFR PTGS2 PTK7 PTPN14 PTPRCAP PTPRJ PTX3 QKI QPRT RAB24 RAB27A RAB29 RAB31 RAB38 RAB7B RASSF3 RASSF4 RAVER2 RBM47 RBMS2 RBPMS RCBTB2 RGS10 RGS2 RHEX RHOBTB1 RHOBTB3 RHOH RHOU RIN2 RIPOR2 RNASE6 RNF125 RNF144A RNF144B RPS24 RRAS RTL8C RTN4R RUNX1 RXFP1 RXRA S100A10 S100A11 S100A12 S100A4 S100A6 S100A8 S100A9 S100Z S1PR3 SAMHD1 SAMSN1 SAT1 SCAI SCD5 SCML1 SCN9A SCO2 SCPEP1 SDC4 SECTM1 SELENOP SEMA4A SERPINA1 SERPINB10 SERPINB2 SERPINB8 SERPINE1 SETD7 SGK1 SGMS2 SGSH SGTB SH3BP5 SHANK3 SHTN1 SIAE SIDT2 SIGLEC10 SIGLEC5 SIGLEC7 SIMC1 SIRPA SIRPB1 SIRPB2 SLA SLA2 SLC11A1 SLC12A9 SLC15A3 SLC16A3 SLC17A9 SLC22A15 SLC22A4 SLC24A4 SLC25A29 SLC2A3 SLC2A6 SLC31A1 SLC39A10 SLC44A1 SLC45A3 SLC49A4 SLC7A7 SLC8A1 SLC9A1 SLC9A7 SLC9A9 SLCO4C1 SMAD1 SMAP2 SMARCD3 SMCO4 SMIM14 SMIM24 SMPDL3A SNX10 SOAT1 SOCS2 SOCS3 SOCS5 SOD2 SORT1 SOX4 SPARC SPIDR SPIN4 SPINT1 SPNS2 SPNS3 SPRY2 SRA1 SRGAP1 SRGAP2 SRGAP2B SRGAP2C SRGN SSBP2 ST8SIA4 STAT1 STEAP4 STON2 STS STX11 STXBP2 STXBP5 SUCLG2 SUCNR1 SULF2 SV2A SYNJ2 TADA2B TAGAP TARBP1 TBC1D13 TBC1D8 TBC1D9 TBXA2R TCEAL4 TCEAL9 TCF3 TCF4 TCIRG1 TEC TESPA1 TEX30 TFDP2 TFEB TFPI TGFBI THAP2 THBS1 THEMIS2 THSD1 TIE1 TIMP2 TLR1 TLR2 TLR4 TLR5 TLR7 TLR8 TM4SF1 TMEM154 TMEM167A TMEM17 TMEM170B TMEM176A TMEM176B TMEM273 TMEM64 TMT1B TNF TNFAIP2 TNFAIP3 TNFAIP6 TNFRSF1B TNFRSF4 TNFSF10 TNFSF13B TOB1 TOX TP53INP2 TPD52 TPM4 TPSAB1 TPSB2 TRAF4 TRAF5 TREM1 TRIB1 TRIM16 TRIM6 TRIM73 TRPS1 TSC22D1 TSPAN13 TSPAN14 TSPO TTC3 TUBA4A TYMP TYROBP UBE2D1 UMODL1 UNC119 UNC93B1 UPP1 USP3 USP44 VANGL1 VASP VCAN VDR VEGFA VNN1 VNN2 VPS37B VSIG4 VSIR WARS1 WASF1 WT1 YES1 ZBED3 ZBTB46 ZBTB7B ZBTB8A ZC3H12A ZC3HAV1L ZCCHC24 ZDHHC9 ZEB1 ZEB2 ZFAND5 ZFP36 ZFP36L1 ZFTA ZNF226 ZNF320 ZNF395 ZNF439 ZNF467 ZNF493 ZNF496 ZNF503 ZNF521 ZNF529 ZNF574 ZNF609 ZNF709 ZNF711 ZNF738 ZNF792 ZNF827 ZNF84 ZNRF1 ZSCAN18
